Paper: PMC9886283 (part 230 of 238)
Gene lists read by software from the paper's tables and supplementary files (Rummagene). Names were converted to human gene symbols, whatever the organism studied; row order is not kept.

Column: Table1.XLSX-target_module_dn_symbol-Unnamed_206
Caption: Click here for additional data file
Genes (2488): A2M A4GALT AAGAB ABCA3 ABCA5 ABCB9 ABCD3 ABCE1 ABCF3 ABHD3 ACAD8 ACADSB ACADVL ACAP2 ACAT1 ACLY ACOT9 ACP6 ACSBG1 ACSL3 ACTB ACTG2 ACTN3 ADAM19 ADAM30 ADAM8 ADAMTS2 ADARB2 ADAT1 ADCY3 ADGRB3 ADGRL4 ADH1C ADH5 ADI1 ADIPOR1 ADIPOR2 ADISSP ADM ADRA2C ADSS2 AEBP1 AEN AFDN AFG3L2 AGAP1 AGFG2 AGL AGO2 AGPAT4 AGRN AHCY AHI1 AIMP2 AIP AIRIM AK1 AK2 AK4 AKAP10 AKAP11 AKAP6 AKR1A1 AKR1B10 AKR1C1 AKR1C3 AKR7A3 AKT1 ALAS1 ALDH18A1 ALDH1A3 ALDH3A1 ALDH3B1 ALDH4A1 ALDH6A1 ALG8 ALOX12 AMD1 AMMECR1 AMOT AMOTL2 AMPD1 ANAPC1 ANAPC10 ANAPC13 ANAPC2 ANGPT2 ANKMY1 ANKRD10 ANKRD26 ANO2 ANP32B ANXA2 ANXA3 ANXA6 ANXA7 AP2M1 AP2S1 AP5S1 AP5Z1 APBB1 APBB1IP APEX1 APEX2 APMAP APOBR APPBP2 ARAP2 ARAP3 ARF4 ARF5 ARFGAP3 ARFIP2 ARGLU1 ARHGAP11A ARHGAP17 ARHGAP19 ARHGAP24 ARHGAP32 ARHGAP44 ARHGDIA ARHGEF10L ARHGEF5 ARID4A ARK2N ARL1 ARL15 ARL3 ARL4C ARL6IP1 ARL6IP5 ARMC6 ARMC7 ARMC8 ARNT2 ARPC1A ARPC1B ARPC2 ARPC4 ARPC5 ARPC5L ARPP19 ARRB1 ASAH1 ASB8 ASCC3 ASCL1 ASF1B ASL ASNSD1 ASPM ASRGL1 ASTN2 ATAD2 ATF1 ATG3 ATG9A ATOX1 ATP1A2 ATP1B1 ATP1B2 ATP2B3 ATP2C1 ATP5F1A ATP5F1E ATP5IF1 ATP5MC2 ATP5MF ATP5PD ATP6V0B ATP6V0E2 ATP6V1B2 ATPAF2 ATR ATRNL1 ATXN1 ATXN2 AURKA AURKAIP1 AVPR1A AZGP1 B2M B4GALNT1 B4GAT1 BAD BAG1 BAG5 BAHD1 BAIAP3 BAK1 BANP BARD1 BBLN BBOF1 BCAM BCAN BCAP29 BCAT2 BCL2A1 BCL2L14 BCL7B BDH1 BECN1 BEST1 BEX3 BFSP1 BICD2 BICRAL BIN1 BIRC5 BLNK BLTP2 BLTP3B BMI1 BMPR2 BNIP1 BNIP3L BOP1 BPHL BRAF BRCA1 BRCC3 BRF1 BRIP1 BRMS1 BRPF1 BSDC1 BTBD3 BTG2 BTN3A2 BTN3A3 BUB1 BUB1B BUD23 BUD31 BZW2 C10orf95 C11orf24 C19orf53 C1D C1QBP C1QL1 C1R C21orf91 C2CD5 C2orf42 C3AR1 C7 CA11 CA12 CA2 CA8 CA9 CAAP1 CAB39 CACNA1C CACNA1G CACNA2D1 CACNB1 CACNG3 CACTIN CAD CADM1 CALB1 CALB2 CALCOCO1 CALML5 CALR CALU CAMK1 CAMK1G CAMK2B CAMP CAMSAP2 CAMTA2 CANX CAPG CAPN11 CAPNS1 CAPRIN2 CAPZA1 CAPZA2 CARHSP1 CARM1 CASKIN2 CASP1 CASP10 CASP2 CASP5 CASP7 CASS4 CAST CASZ1 CAV1 CAVIN2 CBFA2T2 CBLC CBX3 CCDC177 CCDC25 CCDC57 CCDC59 CCDC68 CCDC85B CCDC86 CCL13 CCNA2 CCND2 CCND3 CCNG1 CCPG1 CCR2 CCR4 CCT3 CCT6A CD14 CD160 CD164 CD180 CD28 CD3E CD44 CD59 CD68 CD81 CD84 CDC123 CDC16 CDC20 CDC25A CDC25C CDC37L1 CDC42BPA CDC42EP1 CDC42SE1 CDC6 CDCA3 CDCA8 CDH11 CDH15 CDH16 CDH18 CDH19 CDH20 CDH9 CDHR1 CDK1 CDK10 CDK14 CDK3 CDK4 CDK7 CDKL1 CDKN3 CDO1 CDR2L CDS1 CDT1 CEMIP2 CENPM CENPN CENPQ CENPT CEP15 CEP295 CEP55 CEP57 CEP68 CEP97 CEPT1 CERK CETN2 CETN3 CFAP45 CFAP46 CFAP69 CFDP1 CGGBP1 CGRRF1 CHAC1 CHAF1B CHCHD2 CHD1 CHD3 CHD5 CHD9 CHEK2 CHGB CHMP2B CHMP7 CHPF2 CHRD CHST3 CHSY1 CHUK CIB2 CIDEC CIITA CIRSR CISD1 CIT CKS2 CLDN1 CLDN10 CLEC10A CLEC2D CLEC3B CLEC5A CLINT1 CLK3 CLN3 CLN6 CLPB CMA1 CMAS CMC2 CNGA1 CNN1 CNNM3 CNOT7 CNP CNTN2 CNTNAP1 COA1 COA4 COA7 COBLL1 COCH COG4 COG7 COIL COL14A1 COL18A1 COL4A1 COL5A1 COL7A1 COMMD10 COMMD4 COMMD9 COPB2 COPG1 COPS6 COPS7A COPS8 COQ6 COQ7 COQ8A CORO1A CORO2A COTL1 COX11 COX17 COX5B COX6B1 COX7A2 COX8A COXFA4 CPED1 CPLX2 CPNE3 CPNE6 CPPED1 CPQ CPVL CRABP2 CRB1 CREB3 CREG1 CRHR1 CRIPT CROCC CRYBG2 CRYL1 CRYZ CSE1L CSF1 CSF2RB CSNK1D CSRNP2 CSRP2 CST3 CSTF2 CTCF CTDSP1 CTDSP2 CTF1 CTNND1 CTPS1 CTR9 CTSO CUEDC2 CUL1 CUL7 CUL9 CWH43 CXADR CXCL10 CXCL8 CXCR4 CXXC4 CYB5R3 CYB5R4 CYC1 CYP2D6 CYP2R1 CYP46A1 CYP4F11 CYREN CYTH1 DAG1 DARS1 DAZAP1 DAZAP2 DBF4 DBF4B DCAF16 DCHS1 DCK DCLK2 DCLRE1A DCPH1 DCPS DCTD DCTN5 DCTPP1 DDA1 DDB2 DDHD2 DDIT4 DDN DDX18 DDX39A DDX3X DDX3Y DDX42 DDX46 DDX54 DECR2 DENND1B DENR DESI1 DET1 DFFB DGAT1 DGCR8 DGKZ DHFR DHRS1 DHRS11 DHRS7B DHX15 DHX30 DHX38 DIMT1 DIPK1A DIPK2B DKC1 DLD DLEC1 DLG2 DLGAP5 DLX5 DMPK DMTF1 DMXL2 DNAAF1 DNAAF11 DNAI4 DNAJA1 DNAJA2 DNAJA3 DNAJB12 DNAJB5 DNAJB6 DNAJC11 DNAJC16 DNAJC17 DNAJC2 DNAJC28 DNAJC8 DNAJC9 DNASE1 DNMT1 DNMT3A DNPH1 DNTTIP2 DOCK10 DOCK3 DOCK4 DOCK6 DOK2 DOLK DONSON DPH2 DPM1 DPY19L1 DPY19L4 DPYSL2 DPYSL4 DRC11 DRC3 DRG1 DRG2 DROSHA DSC2 DSC3 DTNB DTX4 DTYMK DUOX2 DUS1L DUSP11 DUSP12 DUSP4 DUSP8 DUT DVL1 DVL3 DYNC1I1 DYNC1LI1 DYNLT3 DYRK1A DYRK4 DZANK1 E2F4 E4F1 EAF2 EBNA1BP2 EBP ECHDC2 ECHS1 ECI2 EDA EDF1 EEF1AKMT3 EEF2 EFCC1 EGFL6 EGR3 EHBP1 EIF1 EIF1B EIF2AK3 EIF2B2 EIF2D EIF2S1 EIF2S3 EIF3B EIF3F EIF3I EIF3L EIF4A1 EIF4A2 EIF4B EIF4E EIF4EBP1 EIF4EBP2 EIF4G1 EIF4G2 EIF4G3 EIF5 EIF5A2 ELAC2 ELAVL1 ELAVL2 ELAVL4 ELK1 ELK3 ELOVL4 ELOVL6 EMC6 ENC1 ENDOG ENDOU ENG ENOPH1 ENTPD3 ENTPD4 ENTR1 ENTREP1 ENTREP3 EPAS1 EPB41L1 EPB41L2 EPB41L4A EPB41L5 EPHB2 EPN3 EPRS1 EPS15 ERCC1 ERF ERG28 ERH ESF1 ESM1 ESPL1 ESR1 ETF1 ETFB ETFDH ETNK2 ETV6 ETV7 EVA1B EVC EXO1 EXOC1 EXOSC4 EXOSC9 EXTL2 FABP6 FADD FAHD2A FAM131B FAM13B FAM174C FAM222B FAM50A FAM53C FANCC FANCE FANCI FARP1 FAS FASTK FAU FBL FBLN2 FBP1 FBXL12 FBXL15 FBXL6 FBXO21 FBXO40 FBXO5 FBXO7 FBXO9 FCGBP FCGR2A FCRL2 FDFT1 FEM1C FEN1 FERMT1 FFAR3 FGD2 FGF14 FGF2 FGFR2 FH FHL2 FHL5 FHOD3 FICD FIRRM FKBP10 FKBP14 FKBP1A FKBP3 FKBP4 FLII FLOT1 FLT4 FNBP4 FOSL1 FOXJ2 FOXM1 FOXN1 FOXN3 FOXP3 FPGS FRG1 FRMPD1 FSTL1 FSTL3 FTL FTSJ1 FUS FUT1 FXYD5 FXYD7 FYB1 FZD1 FZD10 FZD9 G3BP1 G3BP2 G6PC3 G6PD GABARAPL2 GABRA1 GABRD GABRP GAD1 GAD2 GADD45GIP1 GAGE1 GAL3ST4 GALNS GALNT1 GALNT7 GAMT GANAB GAPVD1 GAS1 GAS6 GASK1B GATA3 GATA6 GATAD2A GBF1 GCC1 GCFC2 GCK GCKR GCLM GDAP2 GDF15 GDI2 GFOD2 GFPT1 GGA1 GGA2 GGCT GGCX GGT1 GHR GIMAP4 GIN1 GIPC2 GJA1 GJB3 GJC1 GJC2 GLB1 GLCE GLIPR1 GLOD4 GLRX GLRX3 GLT8D1 GLT8D2 GMDS GMFB GMFG GMNN GMPPA GMPR2 GNA11 GNAI2 GNAI3 GNAS GNB1L GNB2 GNB5 GNG10 GNG12 GNG13 GNG4 GNG5 GNS GOLGA1 GOLGB1 GOLPH3L GOLT1B GOSR1 GOSR2 GP5 GPAA1 GPATCH2L GPC5 GPD1 GPKOW GPM6A GPN1 GPN2 GPN3 GPNMB GPR132 GPR137B GPR161 GPR183 GPR39 GPX1 GPX2 GPX7 GRAP GRB7 GRHPR GRIK2 GRIK4 GRIN1 GRINA GRK2 GRPEL1 GRWD1 GSR GSS GSTA3 GSTP1 GTF2A2 GTF2H5 GTPBP4 H1-3 H2AC13 H2BC11 H2BC12 HACD3 HADHA HAL HAPLN2 HARS2 HAUS3 HAUS5 HCN2 HDAC1 HDAC6 HDC HDDC2 HERC5 HGH1 HIF1AN HIF3A HIGD1B HINFP HIP1 HIRA HIRIP3 HJURP HLA-E HLTF HMG20B HMGA1 HMGB2 HMGCL HMGN1 HMGN3 HMMR HNRNPA1 HNRNPC HNRNPD HNRNPDL HNRNPF HNRNPH1 HNRNPR HNRNPUL1 HOOK1 HOXA10 HOXA3 HOXA7 HOXB2 HOXC11 HOXC13 HOXC4 HOXC5 HOXC6 HOXC8 HOXD11 HOXD3 HPCAL4 HPR HPRT1 HPS1 HPSE HPSE2 HS6ST1 HSD17B10 HSD17B12 HSD17B4 HSF2 HSF4 HSPA14 HSPA5 HSPA6 HSPA8 HSPA9 HSPB1 HSPB3 HSPD1 HUS1 HYAL1 IARS2 IBTK ICOSLG IDH1 IDI1 IER3 IFI16 IFT140 IFT20 IFT25 IFT52 IGBP1 IGF2BP2 IGF2BP3 IGF2R IGFBP4 IGFBP6 IGSF6 IL10RA IL13RA2 IL16 IL17RB IL6ST ILK ILRUN IMPDH1 IMPDH2 INA INF2 ING4 INPP5A INPP5B INSM1 INSR INTS14 INVS IPO13 IPO7 IPPK IQCE IQSEC2 IRAK1 IREB2 IRF8 IRS1 ISOC1 IST1 ITCH ITGA8 ITGAE ITGB1 ITGB1BP1 ITGB1BP2 ITGB3BP ITGB4 ITM2C ITPK1 ITPKB ITPR2 ITPR3 ITSN2 JAG2 JAK3 JARID2 JCAD JMJD1C JMJD4 JPT1 JTB KANK2 KANSL1L KARS1 KATNIP KBTBD11 KBTBD2 KBTBD4 KCNA5 KCNAB3 KCNG1 KCNJ2 KCNJ3 KCNJ9 KCNK3 KCNMA1 KCNQ2 KCTD2 KCTD20 KCTD7 KDELR2 KDELR3 KDM2A KDM3B KDM4C KDM4D KDM5A KDM6A KDR KHDC4 KHDRBS2 KIDINS220 KIF11 KIF14 KIF15 KIF17 KIF1C KIF20A KIF23 KIF2A KIF2C KIFBP KIFC3 KIN KIRREL1 KL KLC1 KLF3 KLF8 KLHL29 KLRC3 KLRF1 KMT5A KNL1 KPNA4 KPNB1 KRCC1 KRIT1 KRT10 KRT18 KRT23 KRT31 KRT32 KRT37 LAG3 LAGE3 LAMA2 LAMP1 LAMP5 LASP1 LBR LCAT LCMT1 LDB3 LDHB LDLR LDLRAD4 LEF1 LEP LEPROT LGALS8 LHCGR LIF LIG1 LIG3 LILRB5 LIMD1 LIMD2 LIMS1 LIMS2 LIN7C LLGL1 LMBR1L LMNB1 LMO3 LONP1 LPAR2 LPAR6 LPCAT1 LPCAT3 LPCAT4 LPP LRCH4 LRFN3 LRP1 LRP10 LRP12 LRP3 LRP6 LRPAP1 LRRC41 LRRC59 LRRN2 LSM1 LSM3 LSP1 LST1 LTB LTBP2 LTBR LUC7L2 LUC7L3 LY6D LYPLA1 LYPLA2 LYRM1 LYVE1 LZTR1 MAB21L4 MACROD1 MACROH2A2 MAD1L1 MAD2L1 MADCAM1 MADD MAFF MAGI2 MAGT1 MAK16 MAN1B1 MAN2C1 MAP2K1 MAP2K3 MAP3K11 MAP3K12 MAP3K4 MAP4K2 MAP6D1 MAPK10 MAPK1IP1L MAPK6 MAPK8IP3 MAPK9 MAPKAPK3 MAPKBP1 MAPRE3 MAT2A MAU2 MB MBP MBTD1 MBTPS1 MCF2 MCM10 MCM3 MCM4 MCM9 MCMBP MCOLN3 MDH1 ME1 MED1 MED12 MED13L MED17 MED21 MED22 MED27 MED28 MED8 MED9 MEGF9 MELK MERTK METTL18 METTL8 MFAP4 MFN2 MGMT MGST2 MIA2 MICAL2 MICALL2 MID1IP1 MIER2 MILR1 MIOS MIS18A MKI67 MKLN1 MKRN2 MLC1 MLEC MLX MLXIP MMADHC MMD MMP17 MMRN1 MMS19 MOBP MOCS1 MPHOSPH10 MPHOSPH9 MPP2 MPRIP MPZL1 MRE11 MRFAP1L1 MRM2 MROH7 MRPL12 MRPL15 MRPL17 MRPL20 MRPL3 MRPL34 MRPL39 MRPL42 MRPS12 MRPS16 MRPS2 MRPS33 MRPS34 MS4A2 MSH6 MSL1 MSRB1 MT1F MT1M MT2A MTA1 MTAP MTCH2 MTFR1 MTHFD1 MTIF2 MTMR2 MTMR9 MTSS1 MTSS2 MVP MYBL2 MYCBP MYCT1 MYD88 MYF5 MYH9 MYLIP MYO16 MYO1B MYO1C MYO1D MYO9B MYOM1 MYOM2 MYOT MYRF MYT1L MZT2A N4BP2L2 N4BP3 NAA50 NAAA NACA NACC2 NADK NAGA NAIP NAP1L1 NAPA NASP NAT10 NAV3 NAXD NCAM1 NCAN NCAPG NCAPG2 NCAPH NCBP2 NCOA4 NCOA6 NCR3 NDC1 NDNF NDUFA1 NDUFA3 NDUFA9 NDUFAF3 NDUFB11 NDUFB3 NDUFB5 NDUFB6 NDUFB7 NDUFS4 NDUFS6 NDUFS8 NECAB2 NEIL1 NEIL3 NEK11 NEK7 NELFCD NELFE NEO1 NEU3 NFATC3 NFIX NFKBIA NFKBIE NFU1 NFYC NGF NHERF1 NHERF2 NHLH1 NHP2 NINL NIPA2 NIPAL2 NIPBL NIT2 NKAIN1 NLRP2 NLRP3 NME3 NNMT NOCT NOD2 NOL3 NOL9 NOLC1 NONO NOP56 NOSIP NOTCH1 NPDC1 NPLOC4 NPM1 NPM3 NPRL3 NPY NPY1R NQO1 NR1H3 NR2C1 NR2C2 NR2F6 NR5A2 NRDC NRDE2 NRG2 NRIP1 NRP1 NRXN1 NRXN2 NSA2 NSD1 NSD2 NSDHL NSFL1C NSL1 NSMAF NSMF NSUN6 NUCKS1 NUDCD3 NUDT1 NUDT11 NUP133 NUP155 NUP188 NUP205 NUP37 NUP43 NUP62 NUP85 NUP93 NVL OCEL1 OGDHL OGG1 OIP5 OLA1 OMD OR12D2 OR12D3 ORC1 ORC5 ORC6 ORMDL2 OSBPL1A OSGEPL1 OSGIN2 OSTM1 OVOL2 OXA1L OXR1 P2RX4 P2RX5 P2RX7 P3H1 P3H4 P4HB PABPC1 PABPC4 PACC1 PAFAH1B1 PAFAH1B3 PAFAH2 PAICS PAK1 PAK5 PALM PALMD PAPOLA PAPOLG PAPSS2 PARP2 PARP3 PARVB PATZ1 PAX3 PAXBP1 PBK PBXIP1 PCBD1 PCBP1 PCBP2 PCDH12 PCDH17 PCDH8 PCDHA9 PCDHB12 PCF11 PCLAF PCLO PCM1 PCMT1 PCNA PCNP PCNX1 PCSK5 PCYT1A PDCD11 PDCD2 PDCD6IP PDCL PDE1B PDE1C PDE3A PDE8A PDE8B PDGFB PDGFRL PDHA1 PDHX PDK3 PDLIM2 PDPR PDS5A PDYN PDZD8 PEA15 PEMT PEPD PEX2 PEX26 PFAS PFDN2 PFDN5 PFKFB1 PFKL PGAM1 PGAP1 PGAP3 PGAP4 PGLS PGM1 PGPEP1 PGS1 PHB1 PHC3 PHF24 PHF3 PHKG2 PI4KB PIGC PIGG PIGK PIGR PIGT PIK3C2B PIK3CB PIK3CD PIK3R1 PIK3R4 PIK3R5 PIKFYVE PIN1 PIN4 PIR PITPNB PITPNM1 PITRM1 PJA1 PKM PKMYT1 PLA1A PLA2R1 PLAC8 PLAT PLCL2 PLD2 PLEKHA5 PLEKHA6 PLEKHB2 PLEKHG6 PLEKHH3 PLEKHO2 PLGRKT PLK1 PLN PLPPR1 PLS3 PLXNA1 PLXNC1 PMEL PMM1 PMP22 PMPCA PMS1 PNKP PNMA1 PNMT PNP PNPLA4 POF1B POFUT1 POGLUT2 POLA1 POLA2 POLD4 POLE2 POLG2 POLQ POLR2A POLR2B POLR2F POLR2G POLR2H POLR2I POLR2J POLR2L POLR3B POLR3G POMP POMT1 POP7 POT1 POU2F2 POU3F2 POU3F3 PPAT PPCS PPIA PPIC PPIF PPIP5K2 PPM1E PPM1G PPM1H PPP1CC PPP1R12A PPP1R12B PPP1R14B PPP1R1A PPP1R37 PPP1R3C PPP2R3B PPP2R3C PPP2R5B PPP4C PPP6R2 PPP6R3 PRC1 PRDM1 PRDM4 PRDX2 PRDX4 PREB PRKAR2A PRKCB PRKCSH PRMT5 PROCR PRODH2 PROM1 PRORP PRPF18 PRPF19 PRPF38B PRPF39 PRPF8 PRRC1 PRRC2B PRSS16 PRSS21 PRSS22 PRSS53 PRUNE1 PRX PSAT1 PSD PSD4 PSEN2 PSIP1 PSMA3 PSMA4 PSMA7 PSMB1 PSMB2 PSMB4 PSMB5 PSMB7 PSMC1 PSMC3IP PSMC4 PSMD12 PSMD3 PSMD4 PSME3IP1 PSMG2 PSORS1C2 PSTPIP1 PTDSS1 PTER PTGDR PTGER3 PTGES3 PTGIR PTMA PTOV1 PTPA PTPN1 PTPN11 PTPN12 PTPN2 PTPN21 PTPRA PTPRN PTPRN2 PTPRR PTPRU PTTG1 PUM1 PUM2 PUS7 PWP1 PYCR1 PYGB PYGL QDPR QPCT QRSL1 R3HDM2 RAB11B RAB11FIP1 RAB14 RAB20 RAB22A RAB28 RAB29 RAB5A RAB9A RABEP1 RABEPK RABIF RAC2 RACK1 RAD21 RAD51D RAD54B RAE1 RALA RALGAPB RAMP1 RAN RAPGEF3 RAPGEF4 RAPSN RASL11B RASSF8 RBBP4 RBBP5 RBBP7 RBFOX1 RBL1 RBM10 RBM28 RBM34 RBM42 RBMX RBPMS RCN1 RECQL4 RER1 RERGL REST RETREG3 RFC2 RFK RFWD3 RGCC RGS14 RGS7 RHBDF2 RHBDL1 RHEB RHOB RHOBTB2 RHOBTB3 RHOF RIC3 RIDA RIF1 RIMBP2 RIN3 RIOK2 RIPK2 RIPOR1 RIT1 RIT2 RMDN3 RNASE1 RNF103 RNF125 RNF141 RNF146 RNF208 RNF220 RNF24 RNF4 RNF44 RNFT2 RNH1 RNMT RNPEP RNPS1 RO60 ROGDI ROM1 RORA RPAP3 RPGR RPIA RPL12 RPL13A RPL14 RPL15 RPL17 RPL19 RPL23A RPL27 RPL27A RPL28 RPL31 RPL32 RPL34 RPL35A RPL36 RPL36AL RPL37 RPL37A RPL38 RPL4 RPL41 RPL6 RPN1 RPRM RPS12 RPS13 RPS14 RPS15A RPS16 RPS2 RPS20 RPS27 RPS27A RPS3 RPS4X RPS4Y1 RPS6 RPS6KA1 RPS6KA6 RPS7 RPSA RPUSD2 RRAD RRAGA RRAGD RRM1 RRM2 RRP15 RRP1B RRP7A RSBN1 RSF1 RSPH14 RSU1 RTN1 RTN2 RUBCN RUFY3 RUSC2 RUSF1 RXRB RXYLT1 S100A13 S100A14 S100A5 S100A6 S100P S100PBP S1PR1 S1PR5 SAC3D1 SACS SAFB2 SAMD4B SAMM50 SAR1A SBNO1 SCAF11 SCAF8 SCAMP2 SCAMP3 SCAND1 SCAPER SCARB1 SCARF1 SCCPDH SCD SCG3 SCGB1D2 SCLY SCML2 SCN8A SCNM1 SCNN1D SCPEP1 SCYL2 SDC1 SDC4 SDF2 SDR39U1 SDS SEC11A SEC23IP SEC31B SEC61A1 SEH1L SELENOT SEMA3B SEMA3F SEMA4D SEMA5A SEMA6C SENP7 SERGEF SERINC3 SERPINA5 SERTAD3 SETD3 SETD4 SETD6 SF1 SF3B1 SF3B3 SF3B4 SFPQ SFXN1 SGCB SGK1 SH2B2 SH2B3 SH2D2A SH3BGRL3 SH3PXD2A SHANK2 SHB SHFL SHISAL1 SHOC2 SIDT1 SIK1 SIL1 SINHCAF SIPA1L3 SIRT2 SIRT4 SIX1 SLAMF7 SLAMF8 SLC11A2 SLC12A8 SLC14A1 SLC16A10 SLC16A2 SLC16A5 SLC16A7 SLC24A3 SLC25A11 SLC25A14 SLC25A15 SLC25A17 SLC25A23 SLC25A28 SLC25A3 SLC25A32 SLC25A46 SLC25A5 SLC27A3 SLC2A11 SLC2A9 SLC30A1 SLC30A5 SLC30A9 SLC31A1 SLC35A1 SLC35B1 SLC35E2B SLC35F2 SLC39A1 SLC39A4 SLC4A1AP SLC4A2 SLC4A3 SLC50A1 SLC52A1 SLC52A2 SLC61A1 SLC66A2 SLC67A1 SLC7A4 SLC8A1 SLC9A2 SLC9A5 SLCO1A2 SLFN12 SLIT1 SLK SMAD1 SMAD2 SMAD7 SMARCA4 SMARCE1 SMC4 SMPDL3B SMS SMU1 SMURF1 SMURF2 SMYD5 SNAI1 SNAI2 SNAPC1 SNAPC2 SNAPC5 SNF8 SNIP1 SNRNP25 SNRNP27 SNRPA SNRPA1 SNRPC SNRPD1 SNRPE SNRPF SNRPG SNX10 SNX24 SNX27 SNX6 SNX7 SOCS1 SOCS2 SOCS7 SOS1 SOX18 SOX3 SOX5 SP1 SP3 SPAG5 SPAG7 SPDL1 SPG21 SPI1 SPINT1 SPOCK1 SPON2 SPR SPTAN1 SPTB SRD5A1 SREK1 SRGAP3 SRM SRP54 SRPRB SRPX SRRM1 SRSF1 SRSF3 SRSF7 SSNA1 SSPN SSX7 ST3GAL1 ST3GAL2 ST6GALNAC4 STAG1 STAMBP STAR STARD3 STARD5 STARD8 STIL STIM1 STK17B STK25 STK4 STMN1 STMN3 STOM STOML1 STOML2 STT3A STUB1 STX10 STX2 STYK1 SUCLG1 SUCO SULT1B1 SUPT16H SUPT20H SUPT3H SUPV3L1 SUSD4 SUZ12 SV2A SV2B SYBU SYDE1 SYMPK SYNDIG1 SYNE1 SYNE3 SYP SYPL1 SYT5 SZT2 TAB2 TACC3 TACSTD2 TAF10 TAF9 TAGLN2 TARBP2 TARS2 TASOR TAX1BP3 TBC1D10B TBC1D12 TBC1D17 TBC1D2B TBC1D30 TBC1D4 TBCA TBCB TBCD TBKBP1 TBL1X TBL1XR1 TBP TBPL1 TBR1 TBX1 TBX6 TCEA2 TCEAL2 TCF25 TCF4 TCL1A TCN1 TCTN1 TCTN3 TDG TDP1 TDP2 TDRKH TECR TEDC2 TEF TENM3 TENM4 TENT4A TEP1 TES TESK1 TESK2 TET3 TEX10 TEX14 TEX264 TFAP2A TFDP1 TFEB TFEC TFPI TFPI2 TFR2 THAP4 THG1L THY1 THYN1 TIA1 TIE1 TIMCC TIMELESS TIMM10 TIMM13 TIMM8B TIMM9 TIPIN TJP3 TKFC TLE2 TLN1 TLR3 TLR6 TLR7 TM6SF1 TM9SF2 TMCC1 TMCO1 TMCO6 TMED1 TMED10 TMED2 TMEFF1 TMEM109 TMEM11 TMEM123 TMEM147 TMEM160 TMEM161A TMEM168 TMEM187 TMEM214 TMEM268 TMEM33 TMEM39A TMEM41B TMEM59L TMEM63A TMEM97 TMF1 TMPO TMX1 TMX4 TNFRSF10B TNFRSF12A TNFRSF21 TNFRSF4 TNFSF13 TNIP2 TNK1 TNPO3 TOM1L2 TOMM34 TOMM40 TOP2A TOPBP1 TOR1AIP1 TP73 TPD52L1 TPK1 TPM1 TPMT TPRKB TPX2 TRAF3IP3 TRAPPC11 TRAPPC13 TRAPPC3 TRAPPC9 TREM2 TREX2 TRIAP1 TRIM14 TRIM15 TRIM28 TRIM32 TRIM37 TRIM44 TRIM46 TRIM66 TRIM9 TRIO TRIP13 TRIP4 TRMT112 TRO TRPC6 TRPM1 TRPM4 TSC1 TSFM TSHZ2 TSLIG2 TSPAN14 TSPAN2 TSPAN6 TSPO TSPYL5 TTC22 TTC23 TTC28 TTI1 TTK TTLL1 TTLL5 TTLL7 TUBA1A TUBA1B TUBB TUBB3 TUBG1 TUBGCP4 TUFM TULP4 TUSC3 TXLNG TXN TXNL4A TXNRD1 TYW2 U2AF2 U2SURP UAP1 UBA3 UBA52 UBAP2L UBE2A UBE2C UBE2G1 UBE2I UBE2N UBE2S UBE2W UBE2Z UBE3C UBE4A UBIAD1 UBL4A UBN1 UBP1 UBR2 UBXN4 UBXN7 UCK2 UCP3 UGDH UGGT1 UGT8 UIMC1 UMPS UNC119B UNC45A UNC5B UNC5C UNC93B1 UNKL UPF3B UQCC1 UQCRB UQCRC1 URGCP URM1 USO1 USP1 USP2 USP22 USP27X USP32 USP33 USP48 USP7 USP9X UTP11 UTP20 UTP3 UTP6 UXT VAMP3 VAPA VASH1 VAT1 VBP1 VDAC1 VDAC2 VEGFA VNN1 VPS16 VPS28 VPS35 VPS35L VPS37B VPS4A VRK1 VRK2 VSNL1 VWA1 WASF2 WASHC3 WASHC5 WASL WDR11 WDR12 WDR37 WDR46 WDR47 WDR82 WIPF2 WLS WSB1 WSB2 WTAP WWC1 WWP1 WWTR1 XBP1 XPO1 XPO6 XRCC6 XYLT2 YAF2 YARS2 YBX1 YBX3 YEATS4 YIF1A YKT6 YRDC YTHDF1 YTHDF3 YWHAE YWHAQ ZBED2 ZBP1 ZBTB11 ZBTB24 ZBTB3 ZBTB32 ZBTB43 ZBTB48 ZBTB7A ZC2HC1C ZC3H11A ZC3H12A ZC3H13 ZDHHC14 ZDHHC24 ZDHHC3 ZDHHC4 ZER1 ZFP36 ZFP36L1 ZFYVE9 ZHX2 ZKSCAN4 ZNF106 ZNF112 ZNF132 ZNF135 ZNF136 ZNF14 ZNF142 ZNF154 ZNF174 ZNF189 ZNF197 ZNF215 ZNF225 ZNF234 ZNF235 ZNF253 ZNF334 ZNF343 ZNF350 ZNF354A ZNF365 ZNF385D ZNF391 ZNF415 ZNF440 ZNF442 ZNF550 ZNF562 ZNF623 ZNF667 ZNF672 ZNF783 ZNF79 ZNF813 ZNF821 ZNHIT1 ZNHIT3 ZPR1 ZSCAN12 ZSWIM1 ZSWIM8 ZWINT ZZZ3
